Source: Rummagene, which extracts columns of genes from supplementary tables. Genes are given as human symbols even where the study used another organism, and not in the table's order.

Genes (1596): ZNF512B UACA HIPK3 USP1 ZNF700 PSIP1 GBE1 PPP1R15A RASSF1 PER3 KBTBD7 ANK3 APPL1 SLTM GSKIP ZNF75D APCDD1 KLHL31 CYS1 ERV3-1 IER3 MRPS34 UNC5A CCDC112 NUDT22 GBP2 ZBTB18 TTBK2 NQO1 KBTBD6 MBD5 LSS GSDMB CPD CDH2 GEN1 AP1AR TNFRSF1B DHX37 CASTOR2 SDC4 CENPF GABBR1 PRMT2 CDK17 VGF SLC1A1 LRP6 MAP3K1 SESTD1 MAML3 VPS28 ACOX2 OAS1 RANBP17 PDE11A CLDN20 RNF6 SMC3 ALDOA TRAF4 EIF5A EREG SDC2 BRINP2 MYL5 HMCN1 WASHC5 SLC5A3 LIFR LRRC8D KLF10 MAL2 SACS MTHFS FBXO11 SIL1 MALT1 RANBP6 RAD21 SNX11 ATXN7 LBR SCLY YPEL2 LUC7L3 CENPV MCTP2 MECP2 CDH6 SGSH MAP3K4 TSPAN11 STMN1 LIPC ISG15 EEIG2 NXT2 TRMT61A TFE3 TMEFF1 CMTM6 PPP1R3D BRSK1 ZMYM4 DBI RHOBTB3 POLN AXIN2 CCL5 VIRMA SPART SURF2 UPF2 KIF13A NEK2 RESF1 RAB28 KIAA1143 CEPT1 ZC3H11A HSPD1 CD68 SLF1 CEP162 SSX2IP APC TMEM147 SLC25A22 C10orf90 MRTFB UQCC3 DDX39A GPRC5B RILPL1 MRPL21 DPY19L3 CA2 ATG3 CDC7 FUCA1 UBXN2B LARP7 CNOT6L POGLUT3 GNAS MTA1 PER2 SLX4IP FSTL1 RNF166 TMEM201 HTATSF1 EML6 GPRIN3 HEATR5B ZNF799 CCDC69 SLC66A1 TNPO1 RSAD2 NPHP3 SLCO5A1 ZBTB17 C2CD4C IL15RA ADAMTS5 GADD45A FAT1 HOXA3 KLHL4 ADAMTS3 SPDYE5 LIN37 PLCG1 IFNAR1 PEX11B SNAI2 SYT11 PLBD1 SMC5 EPB41 ILDR2 RARRES2 KIF15 ACVR1 GOLIM4 CNNM2 EPS15L1 HUS1B GEMIN7 ERCC6L2 KRT81 MAN1A2 TOP2B H4C14 IRAK2 ATOH8 PSD3 EXOSC1 S1PR3 SENP6 NPPB TMEM52B MTSS2 DOT1L ENTPD4 OTUB2 TBC1D14 TAOK1 CDC42EP3 ACADVL CEP192 ATP13A3 ZSWIM9 SH3BP5L ZFC3H1 PHF3 MYH3 CEP170B CBY1 PITX1 IMPA2 PHF6 EPS15 RAB6A ZDHHC18 FNDC3A ENPP1 UPP1 MKNK2 APBA1 RAB9B DPYSL2 EIF3A USP18 ZNF443 NUP43 CTTNBP2 ZNF440 RFTN1 FLCN MYO5C FN1 RPL15 UQCRH CELSR2 ERCC6L H3C4 CEP112 CAB39 FBLN5 CDK6 DHX34 EPHB1 CSTF3 PHF14 LRP12 TRABD2A ELOVL4 BEND6 ARMC6 SAYSD1 TCHH GNG13 MANSC1 ADI1 ATP6V1G1 MEN1 HRH1 SOWAHA LPAR1 ID1 PCNA HSP90B1 ZFAND2A RRM2B PLPP2 EBI3 MICA ZBTB38 ZNF24 HAS2 KRTAP2-3 ARHGAP29 MOB1B LRRC37A3 RAB3B THOC5 MTBP SLC39A8 PHC2 MMP3 CENPI C3 CX3CL1 GPD2 ARFGEF2 BDNF TOMM22 MAD1L1 MACROD2 ZNF316 HEATR5A VWA5A TMEM267 BTBD7 EIF4E2 ANKRD61 BAIAP2 GEM C17orf107 UNC5CL ZZZ3 DNAH11 NTRK3 CTU1 SCN9A RNF113A HOOK1 MAP3K21 H3C14 MAGEH1 ZNF777 ZNF697 PCSK9 PPP4R2 CTIF CENPX MSANTD3-TMEFF1 KXD1 LMBR1 PER1 PCYOX1 FLG KAZN ATAD2 TMEM250 PACSIN3 KMT2E TSC22D3 H2AC4 GPC2 RO60 ARSJ PRPF40A MSANTD3 CLDN1 BPNT2 KLHL5 CFAP46 GNPTAB TNFSF10 CSNK2A3 MTX3 RTL3 ABCB10 SRCIN1 WDFY3 ELL AKAP12 SLC16A12 HEG1 EPM2AIP1 EPRS1 MSMO1 RUMY1 PJA2 CCDC14 ZMYM3 RASA1 PIBF1 CARMIL1 SMAD9 TSLIG3B HPCAL1 GTPBP3 MBP SERTAD1 B3GALNT2 ABCC6 RPP25L NR3C1 PAPPA CRLS1 CHPF ABCB1 THAP10 BRWD3 SEC62 SEC24B PARD6B FHIP2A MAMDC4 USP36 RNASEH2B KAT6B H4C15 CD248 CUL5 SLC18A2 SFRP4 LSP1 ADAT2 KCNS3 PDCD11 NGFR MINDY2 LTBP2 PPP1R18 CENPC TXNIP THBS2 KIF14 SYNE1 CCDC137 C3orf52 EIF2B4 SMARCD3 DMTF1 DNAJC12 ARL5A BOD1L1 ELFN2 ZNF385D GPRIN2 PLAGL1 SBSPON CDC42EP2 EPPK1 RBPJ ASXL2 SSB OPHN1 SDF4 AFTPH CCDC15 ZNF518A WWP2 AK6 DIAPH2 TINAGL1 PNN TIMM44 ARID4A GOLM2 DCHS2 CLOCK CEP164 MNS1 GTF3A UAP1 ZFHX3 TTC38 THUMPD1 DNAJC13 MAP2K6 HABP4 PDCD2L YES1 H3C6 GNG3 KIAA1755 ASB2 CKAP2 RUNX2 CCDC152 LYRM7 KRABD2 AHR STRN4 CEP350 STUB1 CBX3 TAS2R20 SLC39A10 AP5Z1 PDE2A PLAAT3 EIF4E3 DDIT3 ULBP2 MAP1A TMBIM6 BMP2K NOL12 SAMD4A THBS1 FZD2 DESI1 KLHL14 AEN ZDBF2 THAP4 EEF2KMT RAB11FIP2 WASHC1 HMOX1 MAGEE1 EBAG9 SCN4A PARP9 CFAP210 DZIP3 UTP20 SEC22C NBEA UBA6 POLR3D CDR2L BSG RNF168 RNPC3 OSGIN2 SOX2 RHPN1 NOP53 ATF7IP JARID2 AFG2A PICALM SLC2A10 SLFN12 FAM229A BTBD8 ACOT11 ITGB7 H4C5 ZNF526 TEAD4 MDGA1 INO80D RP9 ARID5A SPOPL TBX2 H3C10 SBNO1 SH3D19 MBL2 ELL2 ORC3 STRN MGARP TBC1D3L ABCD3 MID1 ZNF644 PCDH20 ALDH1A1 RBM27 SERPINA5 FOSB RBM17 ITK DST IPO8 MGA ZFYVE16 PSMB5 SYCE2 CAMK2N2 GPATCH3 TBX3 NHLRC2 PRR36 PPIA CCNE2 RASA3 MYO9A NOSIP EIF3D XIAP TMT1A SPACDR SLC43A3 H1-2 ARHGAP22 SRSF8 LMO7 PRRC2C SLF2 ZNF408 GDF15 EIF5 SCD5 LTO1 EPHB2 SLC16A3 COG4 LIG4 TWSG1 NIPSNAP2 SMYD5 LRRC40 ANAPC11 EXOC5 WDHD1 MXD3 GALNT12 PBRM1 DHX15 TNFRSF6B SOAT2 TRMT1L NUP153 VAMP3 AP2S1 BIRC2 SORT1 RRP1 ARFGEF1 LRRC8B KCNA7 HIP1R IFRD1 ARK2C STAB2 MEAK7 KIF12 C5orf22 S1PR1 ETNK1 WWC2 MMGT1 ADAM9 MEGF9 ARMC5 TSPAN12 FRYL RPS6KA2 NDC80 MAB21L3 IQGAP1 CGN CNOT6 GANC ASB7 CIRBP NLE1 FAT2 GALNT9 LRRC8C CDC42BPG KLHL21 ABL2 DIABLO PTPRH CPLANE1 ELK4 AIDA ZDHHC21 HS3ST1 LMCD1 RB1CC1 CTHRC1 SPAAR SLC46A2 MACF1 TTLL7 SERINC5 CTSV MBLAC2 UBN2 PGRMC2 DAGLB COL1A2 VPS4A TPM4 RGPD5 GPAT3 SETD2 USP24 GALNT11 FAM117B DISP3 NYNRIN BIRC6 KDM2A FCAMR IPO7 DEK BAK1 MED10 MAP7 WDFY1 ABHD11 CD7 MED15 TBC1D23 PNPLA4 VXN DVL1 H1-4 SPDYE6 ZMAT5 MATR3 EFCAB5 AKAP8L ATG5 C11orf86 RNF19A CXCL2 POLR1G SKA3 DHH GIMAP4 RASSF5 KIF5B DDX6 GNPDA1 SC5D H1-3 HMGA2 MED13 CAP2 RASSF8 DCUN1D1 ESCO2 IER2 THOC2 UBR2 OSGIN1 DENND11 MAN2A1 MSH6 NAP1L1 TNFRSF13C C1orf115 REXO1 CCDC136 VDR PCDH12 KCNE4 NOP14 SNX13 AQR TPR HECTD1 PITHD1 FAM20B KITLG STRBP TOPBP1 GJB2 KDM6B VPS11 FAM171B USP8 RPS15 MRPL52 MAP1B PRKCI PINLYP USF3 HOOK3 RNFT2 GABPA DLG1 SLC30A4 ITPR2 ARHGAP28 CBARP KRT222 ADGRB2 H1-5 ARAF MEX3D LCP1 MPHOSPH8 RBM47 ZYG11B GSE1 CAPS GPR160 RTN4 CD59 BMPR1A TIAM2 HIVEP1 SAMD11 PAQR5 CDK13 RRP9 RAB23 PRKD1 EGLN3 GPD1L SLC25A43 TENM3 GSTCD SINHCAF PLAAT1 HELZ2 LRRC8E ZNF483 ZNF439 SLAMF8 PRKAR2B RAET1E GID4 CCDC86 ALMS1 KIF3B ELOVL2 ADM THNSL1 ARL14EPL GNG2 SPAST C8orf33 YTHDC1 COL12A1 ZNG1E ROCK2 SMCO4 LYPD1 PIP4P2 SRP19 PPAT FANCI SLAIN2 NIN PRPS2 TLCD1 SLN FBN2 LCP2 BCAP31 ADCY9 POLR3C PPAN AFF1 RABEPK VCAN ZNF710 ASCC3 ARHGEF6 CEP97 CARD6 AKAP13 HMGN5 TJP2 SQSTM1 PDGFRL MPHOSPH9 USP48 SP3 NID1 GNB4 GPLD1 ZC3HAV1 CCDC198 SHISA9 ELF2 NECTIN3 CPNE3 ATP23 MTMR6 SEMA5A BCLAF3 ZNF445 QSER1 STC2 PPP2R3A DNAJB14 TASOR ADCY5 PREPL BMPR2 ITGB1BP2 ANKIB1 PLEC AHI1 PCGF6 CD2AP PAPLN POLR2D TPM1 KLHDC7A ZNF148 BRIP1 GDAP2 CLDN23 ANKRD33B IFT80 SCD VPS53 INTU PTK7 ABTB1 PWWP2B HMGCR ECHDC2 TMEM64 SLC26A6 RP1 SLC37A4 SLC44A1 ABCA4 URGCP UGT1A1 IGIP ZBED2 NSD2 FEZ1 CRY2 MRPL58 SLCO4C1 WRAP53 VPS25 PRTG SEMA3F SPTLC1 CDS1 TET2 PTPRCAP PLEKHA1 COL17A1 PPM1H PCMTD1 MED12L ATAD3A ZFYVE9 OSTC TAB2 SETX PHLDB2 SKIC3 ZNF519 ASH1L BPTF IDI1 HOXA1 HSP90AA1 CD177 ABTB2 SIRT1 ARL4D NOLC1 CACNA2D1 NOL7 HOXA13 RAB8B STK16 SPTLC3 H4C9 DDIAS CRISPLD2 H2BC15 H2AC16 BMI1 SUPT16H ZNF106 HTATIP2 VPS13B GDPD5 FRAT1 PIK3R1 ITPRIP TACC1 SASH3 COL3A1 KATNAL1 DIP2C COX20 BRF2 GLCCI1 NDUFAF2 SAMD9 ZNF283 MACIR ZNF217 PFKP DRG1 LZTFL1 LARGE1 GAS1 RANBP2 SOS1 ATP8B1 TEAD1 GPSM2 ARSB PTPN12 AKAP11 ENTPD6 CHD6 LOC728392 SPHK1 TMEM121 TCEA2 RAP2A TRPV2 ELOVL6 DNAH1 AKAP5 PXDN PRR14L P3H2 MTERF2 C10orf62 UIMC1 YTHDC2 PAX6 HECA SYCP2 CCNG2 ERICH1 KCNK3 CFH SECISBP2L VTA1 CUL4B PLAUR ZNF629 COL9A2 NCDN DHX57 STAM2 RBMS1 MAPKAPK2 CGGBP1 TM4SF4 SHLD1 CWC27 TMSB15B TEC SUCLA2 GGT1 DUS1L CRYBG3 SSPN DUSP5 TRIB3 PIGP SLC25A19 SLMAP NUCB2 BLVRB PDZK1 NPIPA1 LRRFIP1 EMC6 PRKD3 ANGPTL4 TNFRSF10A NBN SMAD7 ZP3 OBI1 IL22RA1 NR1H3 MALRD1 SMCHD1 LCN2 SUZ12 SLC36A1 UBE2E3 RCN1 RPS20 IDH3G DSCC1 FAM111A TTLL6 PIKFYVE DUSP8 CERS2 KLHL28 LCAT TTC21B DPH5 SAV1 GAK ENHO DOCK10 CTSO PSKH1 KY SRXN1 STAG2 TAF9B MKI67 SPRYD3 LZTS1 CDC50A CUL2 SVIL PEAK1 NT5M SMARCAD1 DHRS9 GAN MANEA MOXD1 DBH ARMC8 MESD HSDL1 MAGOHB OASL HAVCR1 TMOD3 TMEM42 NCOA2 PFKFB2 TUBB2A ALG3 RBM25 IPO11 CXCL3 SIGLEC15 STAT2 CALM2 ZFHX4 DZIP1 PRMT2IP SLFN13 ABCA1 PRICKLE1 GMPR TMX3 SLC2A3 B3GNT5 PIM3 LARP1B TANK CENPU HPSE SH3BGRL2 UBL3 RIF1 SLC26A2 H2AC25 SEL1L SENP2 ROBO1 ALCAM POLA1 CCDC124 RAB42 PRDX4 KCNMB4 STX1A TRIP12 CEP44 SLC27A4 PEA15 AP5M1 AUTS2 CTNNB1 PHF5A SPAG9 ALG5 RPL26L1 MUC6 ITPKC ANKRD34A USP34 SLC2A12 ATP6V1C1 DOHH TLCD4-RWDD3 CLDN2 RETREG1 PDZD2 TMEM18 TMPO ADORA2B METTL4 TCF3 CIB1 DLX4 ELFN1 IL6R FZD4 TLCD4 PLLP USP53 SLC25A30 FGD6 SAMTOR CLIC1 KHDRBS3 SOWAHD PTGES FBXL17 DCTN5 TRIM33 GPR162 TMEM154 TLE3 ZNRD2 UBXN2A ZNF787 NFKBIB ANKRD44 SIK2 HTRA3 ALG1 CRABP2 DAAM1 CCDC32 CALML4 AURKB NAPRT ZNF296 NBEAL1 PSMF1 MYL12B CCDC88A KIF11 RSF1 ABCA7 TMEM170B RHOA CYP2S1 LRCH2 GPC4 SCAF11 ZNF451 ZNF395 STXBP4 ZSCAN2 SLC3A2 TFAP4 PIANP KIAA0753 AR PLEKHA8 ARHGAP42 AGGF1 CD52 NEK7 RNMT BNIP3L NKTR MED23 ENAH TIGD3 RNF38 RECQL PUSL1 GNG12 FAM8A1 MRPL43 SLC1A5 TOP1MT H2BC11 FYN ARFGAP3 PUM2 PAIP1 SHANK1 OPN3 GMCL1 TM4SF18 H2AC6 HAUS3 NIPAL1 IL1R1 CRYL1 FOXO6 ARHGDIA SMC2 CLIP4 FRMD4B PDGFRB RABGAP1 C4orf46 CTBP2 PRKAR1B DLGAP5 CD3E KCNN4 RGPD6 MAMDC2 ICE1 STXBP2 NF1 GPR137C COX18 CSRNP1 MYO1G RNF40 PPP1CB LANCL1 PIK3CA FAM86B2 GCNA ECT2 LTN1 U2AF1 AGPAT5 WDR19 TRIM36 WAC PLEKHG4B TLR3 KCTD1 RPS24 ADAM10 GPR135 CCDC191 HMGCL SHROOM4 BMPER NNT CREG1 GINS3 DHDDS CFAP206 CDC5L HYCC1 CLK2 SMC4 ZNF518B PVRIG ZCCHC3 TPBG ZNF14 MET ATP5MK PLD6 CNTROB BLTP3B ANXA11 ARHGEF1 BLMH METTL14 RB1 PTPRG TSSK6 OBSL1 H3C2 CENPQ ALPK2 LAMB3 CD63 PPHLN1 ANTXR1 IGFN1 DPP4 USP49 MMAA GFRA1 GPR137B HHIPL2 BMS1 CIP2A ZBTB33 SLC27A3 GRAMD1A KIF1C RMND5A FICD LGI2 ACBD3 KLF12 SYT15 ACTN1 OXTR MERTK SMG1 TUBB6 IGFBP5 AIMP2 ERMARD SH2B1 ZNF81 ANLN TMEM37 ZNF337 IRF9 KCTD9 RRP8 NR1D1 NCKAP5 RCOR1 IGF2BP3 CEBPZ NEBL ITPA TRPC1 KREMEN1 BCL2 ANKRD18B MTUS1 PRR5L LMAN1 IL11 TRIM9 POLQ LRRC37A OTUD4 ZNF608 C1orf174 ZNF593 LRBA DENND5A FIG4 CSF1 MLX CRACR2B ZNF622 H2AC18 TRABD CDKL5 HES4 ATP5MJ KLF9 HOGA1 FHL1 SDCBP TBCC ARL15 GPATCH2L MSH2 NADK2 RGS3 PTBP3 MAP3K20 UTRN ADAMTS15 NEK6 FIGN RIT1 TGM2 ATR ANKS3 NCAPG2 FOXA3 TOP6BL ARL6IP6 MRPL4 XRN1 SLC29A1 MAP3K8 GLRX3 RFX7 FHDC1 ATP11B TET1 KAT2B ENPEP LRATD2 IFT27 H4C8 CLDND1 B4GALT2 CHML PLEKHH2 ZBED6 NR2C2 SRP54 ITGA1 JMY RTKN2 EVI5 TIMP3 CCNA1 GRIN2B CCDC88C SLC38A2 AKT3 KHNYN SLC39A1 MCM9 PTPN14 APPBP2 INF2 MLLT3 BAIAP2L2 DDI2 STAT1 TMEM184C AHNAK CASD1 BAZ1A H4C4 PCNX1 SMIM12 RASSF2 PNRC2 PLEKHA7 NUDCD3 ABCA2 CTNNA1 ITGA4 H2AC8 ID4 CD58 POMZP3 EIF4G3 PDK3 SLC29A4 TCP11L2 RAPGEF2 PAIP2B AJAP1 TSLIG1 TOP2A KLHL23 PDS5A ZNF407 IL2RG CACNB1 RTL9 YWHAZ ATAD3B COPB1 LRPPRC NPIPA5 GBA1 WNT2B BICDL1 LPGAT1 KBTBD2 RNF144B ATP2C1 RBBP8 FOXO4 CEP126 LCOR PIK3C3 C2orf69 ATG2B ADAM17 ANKRD63 YRDC CTR9 HMGCS1 ONECUT2 PDGFB CASK UQCC6 ZNHIT6 DNA2 CCNG1 GPR173 ABHD12 PTCD1 GCNT1 COL14A1 MIGA1 CXCL8 LIMS1 KLHL9 CNTLN SCG2 FUT4 TMTC3 FAM111B BRWD1 OGFR TBC1D12 CSK DICER1 HEXB AMIGO2 C1QL4 EIF2AK3 H4C2 LNPEP DYNLL2 PLS1 BCDIN3D ELMOD2 FAH SH2D4A PARP14 LFNG VPS13A RAB27B ZNF449 SAP30BP IARS2 SIN3A DUSP2 H2BC21 RPP21 MAN1A1 SELENOS SOS2 NSD3 KCTD5 IPPK UBXN4 POLR3GL PLEKHG5 REST RMI2 BICC1 NFYA OCIAD1 MBNL2
Column: 41419_2021_4038_MOESM5_ESM.xls-NC_1_NC_2_NC_3--I1_1_I1_2_I1_3-Unnamed_2; 41419_2021_4038_MOESM5_ESM.xls-NC_1_NC_2_NC_3--I3_1_I3_2_I3_3-Gene
Caption: knockdown and 1155 transcripts were decreased following IGF2BP3 knockdown (Fig. 5A and Supplementary Table **S2**)  Supplementary Table S2

Genes (438): IFT27 GPSM1 RIT1 POMK TSLIG1 SLC33A1 ITPA RPS24 RBBP9 DENND5A FLRT1 LYSMD2 CLDN2 DUSP6 DDAH1 CDNF PSMG3 CHD7 PFKFB4 NOG MLLT10 C3orf52 MRPL52 ZFTRAF1 MT1X EFNA4 CTDSP2 CSF2 ZNF354A PKD1L1 XKR6 CHTF8 SEMA4D CSKMT C17orf107 LHX1 TMEM198 ZNF17 UCP3 PCMTD2 TMEM64 ZNF264 KIRREL1 ZNF165 RAB2B DNAAF9 SELENOS CMBL LGI2 APOL2 SNAPC1 DLEU7 MIDN FGFR3 PCDH20 SIK1 EPOP KDM4D SLAMF8 EMC4 IL22RA1 TMEM52 WSCD1 HDAC9 HOXC8 EPDR1 GPR137C EGFL7 H2BC5 TRIB3 MAPK8IP2 MED15 COL5A2 PIK3CB ZBED2 RAC2 NEXN EGR1 CBX2 MT2A CYP2S1 MPP4 GTF3C2 TINAGL1 RGS4 CSF1 CHPF FSTL1 RASSF2 DHRS9 CTSW LAMTOR1 ZFAND2A PCDH7 RAPGEF1 TXNIP ZDHHC18 CCL2 SAPCD2 NSFL1C LRRC8E LCN2 MAPKAPK2 SEMA5A CTSO SINHCAF ATOH8 PADI1 FAM114A2 MEN1 CYRIA NEK6 ULBP3 ADAMTS16 HOXA7 DIS3L2 KITLG CARD6 KDELR3 ZNF385D H2AC6 TLK2 JARID2 HPX LIPG DOT1L STARD7 GCKR PLLP LRP12 INHBA INHBB MBP KIAA1217 SSH2 ERLIN1 TIGD3 PRRG1 ERLIN2 NATD1 UNKL GPRC5B NR1D1 MAGOHB MT1E SNAP23 PMP22 ZFP28 GJB2 STEAP1 CARD10 GSDMD SLC41A1 OSBPL5 TAB2 ZCCHC2 EVC GPRC5C LTBP2 TNRC6C EPAS1 NOXRED1 IFRD1 H2BC15 CMTM8 GPCPD1 MX2 COL16A1 CTSK RTN4 TINAG PPP1R14C CD63 ZC3HAV1L ABHD12 VPS52 OSMR PSAP SPATA20 CAPZB ADAMTS9 AP1G1 MECP2 FOXA1 CEMIP2 NRGN DTD1 INPP5A SERINC5 GATA6 TRPM8 SAA2 SOX13 ZBED3 AGT NINJ1 C19orf53 TMEM141 NRXN3 MEX3D KRT80 KRT81 TFAP2A CEBPD CLCC1 CSRP3 TENM2 SYNJ2 FAM171B PDGFRB SMLR1 PPP1CB BDKRB2 HLA-DMB ZNF629 SLITRK5 PCGF6 STARD10 MAD1L1 SETD7 LRRC37B PERM1 PPP1R15A HIC2 SAA1 S1PR3 SNTB1 STRA6 ZNF763 SLC39A8 WNK1 FCAMR MMP9 RAB38 KRT3 GEM DHRS3 PIANP PLPBP LURAP1L FNDC4 C1orf116 ID2 SNAI2 TNFSF10 DENND1A NTAQ1 CX3CL1 SRCIN1 TTC31 ISM1 SLC45A3 CA2 ACKR3 MECR YOD1 LAMA5 MYL12B MAP1A CKAP2 ENO2 PDK3 MAP2K6 SLC46A1 NBPF9 HABP4 CCDC121 POMGNT2 POLR2A H2BC12 H1-4 NOS3 JPH2 RHBDL2 CCDC183 E2F2 PRR14 SLC25A23 POMZP3 UNC5CL MALT1 TFCP2L1 DDX1 MYH7B CCNE2 MFNG RLIM ZFP41 TCAP CAPN5 TUBB3 NOLC1 AGAP4 DGKD OAS3 E2F4 H1-0 H4C2 PERP H4C15 NABP2 BICRA PEAR1 PAQR9 TCEA3 NBPF12 PRIM2 SLC2A1 TNF MLLT11 ABCG2 ANXA8L1 NPIPA1 GSR ELFN2 CORO1C CABLES2 ACOX2 WBP1L GPR45 DNAH1 MORC4 CKB NBPF10 RSAD2 ADORA1 IL6R LCAT SH2B1 KLHDC10 IL27RA KRT222 PLAGL2 TSPAN1 LCA5L H1-2 PLCG1 SPTBN5 GALNT6 ZNG1E TLCD4 STX11 G3BP2 BIK COL15A1 STON2 RNASEH2B DIP2C TMT1B SLC25A22 MESD ZDHHC11 ZNF792 IRF9 AOPEP TBC1D3L SH3BGRL2 ITK ABCA4 PCSK4 DPCD SHPK C3 MX1 ELOVL6 ALDH1B1 GPATCH2L H2AC15 ZCCHC3 AKR1B10 C1QTNF6 NOL7 MXI1 ZMAT2 KDM7A ECE2 HES7 NOP2 PFKP TTYH2 MYH3 LPCAT1 AGAP2 TKT SLC25A43 PLAAT3 DNAJC22 C2CD4C RPL15 C11orf86 RARRES1 TRIM9 ERO1A ADM POLD1 HMGA2 PSG5 TTC32 SIRPA RPL26L1 COL9A2 NTRK3 DNHD1 TSPAN13 SHISA4 UBE4B PLEKHG2 ATN1 BAIAP2 MAB21L3 SCD5 MBL2 KRT15 TPM4 EPC1 GOLGA7B DCUN1D3 FAM120C PLS1 VGF FBXW10B KHNYN FAM133B G0S2 GMPR APBA1 HES4 OGFR GPC2 FICD CUEDC2 ZW10 UGT1A6 CHD2 HPSE PRKAR2B EPPK1 TAPBPL
Column: 41419_2021_4038_MOESM5_ESM.xls-NC_1_NC_2_NC_3--I2_1_I2_2_I2_3-Gene
Caption: knockdown and 1155 transcripts were decreased following IGF2BP3 knockdown (Fig. 5A and Supplementary Table **S2**)  Supplementary Table S2

Paper: PMC8322060
